Paper: PMC11675168
Gene lists read by software from the paper's tables and supplementary files (Rummagene). Names were converted to human gene symbols, whatever the organism studied; row order is not kept.

Column: gels-10-00781.nxml-Table_1-Formulation_Code
Genes (6): ATP5PF, F2, F3, F5, F7, F8
